Gene lists read by software from the paper's tables and supplementary files (Rummagene). Names were converted to human gene symbols, whatever the organism studied; row order is not kept.

Genes (44): AICDA APP CARD11 CCL3 CCL4 CD69 CFD CISH CTSD CXCR5 DDIT3 DUSP1 EGR1 FCRL2 FCRL3 FCRL4 FES FOS FURIN FUT2 GRAP2 IL3RA ITGB1 JUNB LPXN LY9 MAP2K5 MAPKAPK3 MUC1 NFKBIA NFKBIE PCGF2 PECAM1 RGS1 SLAMF7 SOCS2 SOCS3 TCL1A TNFRSF12A TNFRSF17 TNFRSF25 TXNDC11 TXNDC5 ZBTB38
Column: Table_1.csv--Unnamed_1

Genes (100): ACSL1 AFF3 AICDA ANXA3 BIRC7 C3 C8B CCL17 CCL26 CCL27 CCL3 CCL4 CCNA2 CCND2 CCND3 CCNE1 CD160 CD3D CD6 CD81 CD84 CDH5 CGA CISH CXCL8 CXCR3 CXCR5 DNMT1 EGR1 ENO1 ENPP1 FCRL2 FCRL3 FES FOS FOXP1 FURIN G0S2 GAB2 GZMA H3-4 H3C10 H3C8 HES1 HOXA9 ICA1 ICAM4 IFI44 IGFBP1 IRS2 ITGB1 ITGB2 ITGB7 JAG1 LCP2 LGALS3BP LRP1 LY9 MAPKAPK3 MEF2C MMP2 MMP28 NFATC4 NFIL3 NKX2-1 NKX2-3 NOS3 OLR1 PDGFRA PDGFRB PIK3CD PLEKHG5 PLP1 POMC PRKCD PSIP1 RAB11FIP1 RAC1 RAMP3 RETN RFC2 RNF186 RRM2 SELL SERPINA3 SERPINF1 SLC25A5 SLC25A6 SLC2A4RG SNAP25 SOCS2 TFDP1 TFRC TLE5 TNFRSF14 TNFRSF25 TNFSF15 TUBB YWHAH ZBTB38
Column: Table_2.csv--Unnamed_1

Genes (36): AKT3 CAV1 CCNE1 CD69 CD79A CD80 CD83 DDIT4 DUSP1 DUSP4 EEF1A1 EGR2 EPO FOS HLA-DQA1 IDE IDH2 IL2RA ISG20 NAMPT PECAM1 PRDM1 PRF1 RAB11FIP1 SAMHD1 SEC14L1 SELPLG SLAMF7 TAPBP TMT1A TNF TRAF1 TRIB3 TXNDC5 XBP1 ZBP1
Column: Table_3.csv--Unnamed_1

Genes (198): ACADL ACE ACSL1 AHR AICDA AIRE ALOX5 APOE AQP2 BANK1 BCL2 BCL2A1 BIRC7 C1QA C1QB C2 C3 CAMP CAV1 CCL17 CCL3 CCL4 CCR2 CD177 CD19 CD22 CD33 CD3D CD3G CD40 CD6 CD69 CD7 CD74 CD80 CD83 CDH5 CDKN1A CDKN1C CEBPA CEBPB CFB CFH CIDEA CIITA CLEC4C CNTFR COL1A1 CSF3 CXCR5 DDIT3 DDIT4 DGAT1 DLK1 DLL4 DUSP1 DUSP4 ECH1 EEF1A1 EGR2 ELANE ELK4 ELN ENPP1 EPHA1 EPO ETS2 FCGR1A FOS FOXC2 FOXG1 FOXP3 FUT2 GAB2 GCGR GCOM1 GPX4 GRAP2 GZMA GZMH GZMM H3-4 HLA-DQA1 HLA-DRA HLA-DRB4 HOXA9 HPCA HS3ST6 HSP90AB1 HSPB1 ICA1 ICAM4 ICAM5 ID2 IFI44 IFNA21 IFNL1 IL13 IL1R2 IL1RN IL21R IL2RA IL32 IL4R INS ITGB8 ITPKA JAG1 JUNB KIR3DS1 KRT9 LAG3 LCN2 LOXL1 LRG1 LRP1 LTA MAMSTR MAPK4 MAPK8IP2 MERTK MMP13 MMP28 MMP9 MST1 MUC1 NAMPT NFKB2 NFKBIA NFKBIZ NKX2-1 NKX2-3 NOS3 NR2F1 NR4A2 NUPR1 OLR1 PADI2 PAX5 PCGF2 PDGFRA PDPN PECAM1 PHGDH PIK3CD PLEKHG5 PLP1 POU3F1 PRKCQ PROSER2 PSIP1 PTPN6 RAB11FIP1 RAMP3 RASIP1 REL RETN RGS1 RNF186 RSAD2 RXRG S100A12 SERPINB1 SIGIRR SLC25A5 SLC25A6 SLC27A4 SLC45A1 SMARCD3 SNAP25 SOCS1 SPP1 SPPL2B SPRY4 ST6GALNAC1 STAT6 TBKBP1 TGFA THBD TLE5 TNF TNFAIP3 TNFAIP8 TNFRSF12A TNFRSF14 TNFRSF1A TNFRSF25 TNFRSF4 TNFRSF9 TNFSF15 TRAF1 TRAF5 TRIB3 TSC22D3 TUBB WDFY4 ZBTB46 ZFP36L1
Column: Table_4.csv--Unnamed_1

Genes (92): ACADL ADAM33 BIRC7 C8G CAMP CCL19 CCL27 CCL4 CCND3 CCNE1 CCR5 CD14 CD163 CD177 CD2 CD3D CD3G CD6 CD7 CFB CFH CNTFR CRYGD CTNND1 CTSD CXCL12 CXCL8 DLL4 ELN ENPP1 ERRFI1 FABP4 FOXG1 FUT2 GPX4 GRAP2 GZMA HMGCS2 HOXA9 ICA1 ICAM4 IGFBP1 IL1R2 IL1RN IL21 INS IRS2 ITGA2B ITGB8 JAG1 KCNJ2 KIR3DS1 KRT9 LPXN LRP1 LYZ MACROH2A2 MMP19 MMP28 MMP9 NKX2-1 NKX2-3 NLRP3 NOD2 NOS3 PCGF2 PDGFRB PDPN PLP1 POMC PRKN RNF186 RSAD2 RXRA RXRG SDC1 SLC27A5 SLC44A2 SNAP25 SNCA SNX32 SPPL2B SPRY4 STXBP1 TBKBP1 TFRC TGFA TLE5 TNFRSF12A TNFRSF14 TNFRSF25 TNFRSF9
Column: Table_5.csv--Unnamed_1

Paper: PMC11266000
